Paper: PMC12507012
Gene lists read by software from the paper's tables and supplementary files (Rummagene). Names were converted to human gene symbols, whatever the organism studied; row order is not kept.

Column: mh_supplementary_material_res_ac_wraf180.docx-3-Strain
Genes (6): RING1, RND1, RND2, RND3, RNF2, RNF4
